Paper: PMC5085677
Source: Rummagene, which extracts columns of genes from supplementary tables. Genes are given as human symbols even where the study used another organism, and not in the table's order.

Column: ijms-17-01644.nxml--Gene_Name
Caption: more than 1.2-fold changes were considered as the differentially expressed protein. As shown in **Table 1**  Summary of the proteins identified as differentially expressed using the iTRAQ-based quantitative proteomics approachA1I3ACTG1ORM1SERPINA1A1BGA2MAPOA4C4BPAC9CD5LCPC4BCKMEFEMP1ECM1FETUBFGL1FBLN1HPHBA1HPXKACBLAC2ITIH4KNGSERPING1PROCC1RRGD1564515SERPINA3KSERPINA3MSERPINA3NKNG1KNG2Ighm
Genes (25): EFEMP1, A1BG, SERPING1, FGL1, FBLN1, C9, APOA4, PROC, HPX, CD5L, KNG1, C1R, HBA1, C4BPA, C4B, ITIH4, FETUB, HP, A2M, ACTG1, CKM, ECM1, ORM1, CP, SERPINA1
